Gene lists read by software from the paper's tables and supplementary files (Rummagene). Names were converted to human gene symbols, whatever the organism studied; row order is not kept.

Genes (9): ASPH BCAS1 CMTR1 DDX42 GRN IRX4 KNG1 MYLK XIRP2
Column: 40425_2019_739_MOESM1_ESM.docx-1-2º_MM_after_1ºMM_3
Caption: and differentiating proteins of each cell population by their previous hAA labeling (Additional file **1**)  Additional file 1. Supplementary Figures and Supplementary Methods. (DOCX 3719 kb)

Genes (12): DBF4B DLL3 MAST4 MSH2 NEMF NOM1 PALM2AKAP2 PELO PPM1K SCFD1 SLC34A3 SURF6
Column: 40425_2019_739_MOESM1_ESM.docx-2-1ºMM_after_2ºMM_3
Caption: and differentiating proteins of each cell population by their previous hAA labeling (Additional file **1**)  Additional file 1. Supplementary Figures and Supplementary Methods. (DOCX 3719 kb)

Genes (25): ALYREF COIL DNM2 FBXO7 GIGYF2 GNA13 HMOX1 INTS14 MBD3 NAA25 NAA50 NELFB PAFAH1B1 POLR2B PPWD1 RFX5 RPP14 SAR1A SLC25A15 SON SRSF2 SRSF9 STAG2 SYNE1 TXLNA
Column: 40425_2019_739_MOESM1_ESM.docx-5-1ºMM_after_CB-NK_to_2ºMM_5
Caption: and differentiating proteins of each cell population by their previous hAA labeling (Additional file **1**)  Additional file 1. Supplementary Figures and Supplementary Methods. (DOCX 3719 kb)

Genes (24): ACTN1 ALDOC ANXA5 C1QBP C6orf58 CBX3 CLIC1 EEF1D FABP5 H2AZ1 HNRNPF HNRNPU NAMPT P4HB PDIA6 PGAM1 PPIB PRDX2 RAN SET TPM3 TPM4 TPT1 WDR1
Column: 40425_2019_739_MOESM1_ESM.docx-6-CB-NK_proteins_released_to_the_extracellular_milieu_5
Caption: and differentiating proteins of each cell population by their previous hAA labeling (Additional file **1**)  Additional file 1. Supplementary Figures and Supplementary Methods. (DOCX 3719 kb)

Genes (19): AHSG ANXA1 ARPC2 ARPC4 CAP1 CSE1L DLD GNLY HCLS1 LASP1 LSP1 MIF MYH9 MYL6 PGAM2 PRDX3 SRSF1 SRSF2 STMN1
Column: 40425_2019_739_MOESM1_ESM.docx-6-CB-NK_proteins_released_to_the_extracellular_milieu_7
Caption: and differentiating proteins of each cell population by their previous hAA labeling (Additional file **1**)  Additional file 1. Supplementary Figures and Supplementary Methods. (DOCX 3719 kb)

Paper: PMC6794915
